Paper: PMC7930630
Gene lists read by software from the paper's tables and supplementary files (Rummagene). Names were converted to human gene symbols, whatever the organism studied; row order is not kept.

Column: mmc1.docx-1-No
Caption: Multimedia component 1
Genes (10): C12orf57, C4A, C6, C5, C9, SUPT20H, PLAC8, C7, C3, C2
